Paper: PMC8795126
Gene lists read by software from the paper's tables and supplementary files (Rummagene). Names were converted to human gene symbols, whatever the organism studied; row order is not kept.

Column: 41598_2022_5415_MOESM2_ESM.xlsx-STable2-Unnamed_3; 41598_2022_5415_MOESM2_ESM.xlsx-STable3-Unnamed_1
Caption: We used Molecular Signatures Database (MSigDB) v7.4**1**  Supplementary Tables
Genes (13): ALB, HMBS, COX10, PPOX, CPOX, COX15, FECH, ALAD, FLVCR1, UROS, UROD, ALAS1, ABCG2
